Paper: PMC6836402 (part 1 of 2)
Source: Rummagene, which extracts columns of genes from supplementary tables. Genes are given as human symbols even where the study used another organism, and not in the table's order.

Column: 13041_2019_507_MOESM2_ESM.xlsx-PatientvsControl_DEGs_all-ID
Caption: Dysregulated gene expression levels in UiPSC-derived neurons of the autistic savant on day 4**2**  Additional file 2: Table S2. Secondary RNA sequencing _ differentially expressed genes _ significant. Related to Fig. 2
Genes (469): PTGR3, RYR1, DIPK1C, TAC1, LIFR, TMBIM1, SIDT1, SEL1L3, GAREM1, PDGFRA, PLS3, SEPTIN12, TYRP1, PRR18, CDH23, ZNF154, IGFBP4, RAB26, ARL4C, MTARC1, CPNE6, NHLH1, PMEL, ITGA1, CA7, THRB, OSGIN1, LHX2, FZD8, GLI3, SLC5A7, GRIA4, SLCO1C1, CDH6, SST, FGFR3, SPA17, PLEKHB1, TFAP2D, PSMD5, RPS26, ZBTB16, LRIT2, RPRM, CCDC40, OTX2, PRSS53, VIP, LMO1, MT2A, GRAMD1B, MALRD1, EFNB2, SNX7, DNAJB2, DAPL1, EBF2, NPAS1, PGGHG, SH3RF3, SLC17A8, ZBTB32, PTGDS, ACADVL, TFR2, SOX13, TNNT1, SEMA3B, PACSIN3, CCK, SSX2IP, AARD, B3GNT2, MMEL1, FAM89A, KCNQ4, KCNQ3, CCDC169, FAM107A, CDH19, TCF7L1, MGST1, SMIM32, KCNK13, BTN3A3, PCOLCE2, SLIT2, PID1, TSHZ1, ACOT2, ZNF474, CSRP1, CEP192, PDE1C, HS3ST3B1, GPR17, NOMO3, NDNF, LACC1, WFIKKN1, EMC1, NPR3, PTGFR, FLNC, LAPTM4B, BST2, BIN1, SIPA1L1, NEUROG1, NPM2, MADCAM1, HSF4, DPPA4, HTRA1, PIEZO2, NUTM2E, MOXD1, AQP4, LYPD1, PPP4R4, IRAK1, GNRH1, MATN2, SERTAD4, PSTPIP2, CXCR4, CFI, TACR1, PENK, GPC6, POTEF, RPL39L, OTP, DACH1, MFSD2A, KCNJ3, CDH13, NAV1, CYP26A1, PAX3, TNFSF10, KIAA1217, LASP1NB, PRXL2A, MAF, FGF18, HRH1, PNMA8B, FAT3, HSFX2, IFIT2, POU3F1, BMP3, CNTNAP3B, OLIG2, CDH8, LHX6, HACD1, EMCN, ADCY8, CRH, CNGA4, ZNF483, LMO7, NUPR1, SYT9, PRICKLE1, PRRX1, HS6ST3, HPGD, PNCK, RGS7, GSTM4, TIMP3, HSPA6, AMBN, RBM20, PBX3, AKR1C3, GSTT2B, FBXO32, NR3C2, PXDC1, GYG2, FOXP2, CNGA3, CDKN2B, ZFPM2, DAAM2, ISM1, SOX14, CNRIP1, EFHB, PCSK1, PARP12, SALL1, SOX3, CDK18, SLC5A9, CDKN2A, HEY2, DNAH1, TBC1D16, HES7, EPHA6, SLC12A7, NR5A2, ERAP2, OLFML2A, KCNE4, ATP2A3, ZBTB8B, RORB, VWA7, STARD8, HOPX, PDLIM1, HAS1, CCDC122, DUSP9, DOK6, GLP1R, FAM50B, CACNG5, ATP10B, GSX1, ZDHHC22, NPTX2, DPYD, TMEM163, UNC5C, ROR2, GNG11, LIN28A, EFEMP1, SLC4A10, ZIC2, CNTNAP3, GALR1, D2HGDH, EHD2, SPP1, DCDC1, PLPPR1, CD247, NPFFR2, WDTC1, PLAT, LCNL1, ATOH8, NELL1, COL6A3, DMRTC1, TMPRSS13, ADAMTS18, WFDC3, CLUL1, SLF1, B3GAT1, CDH7, ARHGAP20, PREX2, SLC39A4, FAM180B, NFIA, GATM, SIM1, GABRE, ALS2CL, ROBO2, ATG9B, PRPH, CEBPD, STEAP2, GOLGA8N, MMP1, BCL2L11, CPT1A, MPPED2, H4C11, DSCAM, TEKT3, C16orf89, TSPO, NECTIN1, ADGRF3, COPZ2, CLSTN2, GDF10, SYNDIG1, CEMIP, ELMO1, LOC102724560, HSPB8, CAPN6, MYO5B, SORCS3, FIGN, BMPR1B, C17orf107, YIPF2, PLP1, HSPA2, ETFB, TBR1, REM1, SAMD9, MCTP1, WFIKKN2, TVP23A, TGFB2, CAMK4, ANGPTL1, NRIP1, TBX19, CABP7, PMP22, RASD2, KIAA1755, DNAH11, PPP1R18, HKDC1, RASGEF1B, ONECUT3, IFIT1, CNTN2, NR2F1, SOX5, SAXO2, SP140L, ITGB4, SEMA4D, MOB3C, KIF12, TGFA, EML6, SLC27A3, IKZF1, WNT5B, EFNA5, IPCEF1, B3GALT5, SYT10, SIGIRR, COL2A1, GRIA3, RCN3, SOX15, EDNRB, DHRS3, C5AR1, TFAP2B, ARHGEF3, CDH20, CASP6, TRPC5, MMP14, FBN2, MT3, HAPLN3, CDHR1, SIAH3, VSTM5, AGT, RAI14, DUSP2, C4B, RSPH9, TUSC1, CTNNB1, VXN, SLC12A8, HLA-B, CDKN1C, TDRD12, H3Y1, TG, NAIP, SLC1A3, ZNF827, SHISA2, TES, PDZRN3, ZNF844, VAV3, EPB41L4A, NR2F2, FABP7, ATP1A2, PDGFRB, NLE1, GALNT14, CACNA1G, SPOCK1, KIRREL2, CRYAB, LHX9, ADAM28, IER5L, ZNG1B, CYP21A2, ATP10A, APOE, CDH1, ID1, P4HA2, GREB1, SLCO2A1, ZNF468, INF2, SLC9A5, RDH10, FAM78B, BCL11A, CDH10, HEG1, ECEL1, CABP1, ETS1, UTS2, PRKCB, UVSSA, MYLK, PAX6, CAT, FOXA1, EPB41L3, NPRL2, LRP2, TFAP2C, ONECUT2, ZIC4, NTRK2, RBM44, ROR1, EFEMP2, PLCB1, VSIG10L2, EYA4, TBC1D2, MYH14, NAB2, ASCL1, LRIG1, DRP2, MMP3, RNF175, C1QL2, GRIN2A, CHRM2, LRRC37A2, TGM1, ITGB5, MLANA, NXPH4, ZIC5, RXRG, MMP15, TSPAN2, IQGAP2, PPP1R1B, DUSP5, PCSK2, NFIB, SORCS1, CAVIN1, SRPX2, CHPF, PCDHGB6

Column: 13041_2019_507_MOESM2_ESM.xlsx-PatientvsControl_DEGs_all-gene_name
Genes (465): NLE1, SOX14, DNAH1, STEAP2, RDH10, PRKCB, AMBN, CPNE6, DUSP2, OSGIN1, EMC1, ECEL1, SSX2IP, C17orf107, ELMO1, BCL2L11, TBR1, RASD2, SIDT1, NUTM2E, CDH6, PCOLCE2, NRIP1, MATN2, BCL11A, HS6ST3, UVSSA, ATP10A, AKR1C3, CRH, TBX19, DCDC1, MCTP1, EFNA5, PXDC1, LAPTM4B, CDH23, CA7, MMP15, SALL1, C16orf89, SIM1, PRXL2A, LHX2, HSPB8, ONECUT3, IQGAP2, ZNF474, APOE, GPC6, GNRH1, SLC12A7, WFDC3, CABP7, B3GALT5, ATP1A2, CDKN1C, PCSK2, IRAK1, FAT3, DACH1, MOB3C, SLC4A10, RASGEF1B, PRSS53, NR5A2, TEKT3, MFSD2A, SAMD9, TYRP1, EFNB2, HTRA1, RCN3, ETFB, TVP23A, RORB, FAM89A, LASP1NB, PPP1R18, SLIT2, DNAJB2, CYP21A2, RPS26, PNMA8B, WFIKKN2, PTGDS, PLEKHB1, PLAT, TUSC1, PSMD5, VSIG10L2, LHX9, ZIC2, PCSK1, SOX5, GAREM1, KIRREL2, FOXA1, YIPF2, ZNG1B, LRIG1, SOX3, RPRM, NFIA, SLC5A9, PMEL, PENK, PMP22, CHRM2, CACNA1G, CNTNAP3, SLF1, C1QL2, GDF10, NDNF, RGS7, KCNJ3, FGF18, PBX3, P4HA2, IGFBP4, OTP, RSPH9, SYNDIG1, TMBIM1, NR3C2, ANGPTL1, CCK, VIP, TSHZ1, VSTM5, B3GAT1, PDE1C, NECTIN1, MMEL1, SLC12A8, ID1, GRIA4, SH3RF3, AGT, VXN, LIFR, GSX1, CNGA4, LRRC37A2, KCNQ4, TFAP2B, DSCAM, GRAMD1B, PRR18, RBM44, ZNF844, ADGRF3, NR2F2, HSPA2, NHLH1, PLCB1, EPB41L3, CNTN2, AARD, IER5L, SERTAD4, CCDC169, IPCEF1, DOK6, CCDC40, TACR1, NPM2, CDH20, DAPL1, SLC5A7, ARHGAP20, TFAP2D, DUSP5, ATG9B, DMRTC1, ITGB5, LYPD1, TNFSF10, NPTX2, IFIT1, EBF2, PSTPIP2, PLPPR1, EPHA6, PIEZO2, TBC1D2, SAXO2, NAB2, NUPR1, TIMP3, ATP2A3, LRP2, ZFPM2, WFIKKN1, GLP1R, DRP2, PRRX1, HAPLN3, SMIM32, ALS2CL, GATM, ZNF154, PRICKLE1, GNG11, VWA7, NPR3, FAM107A, GREB1, HLA-B, LIN28A, SLC27A3, PAX6, FIGN, GYG2, EFHB, TNNT1, PTGFR, CHPF, CABP1, ARHGEF3, FLNC, ZNF827, IFIT2, SLCO1C1, ACADVL, COPZ2, HEG1, MMP1, NPAS1, FZD8, SLCO2A1, TGFB2, OLFML2A, SIAH3, DNAH11, ATP10B, TGM1, EMCN, LACC1, PDGFRB, CAMK4, ZBTB8B, SRPX2, SLC9A5, VAV3, HES7, PNCK, ZNF468, UTS2, NAIP, HRH1, C4B, GSTT2B, PLP1, CSRP1, IKZF1, TG, KCNE4, BST2, CLUL1, EYA4, FBN2, HSFX2, CD247, DIPK1C, D2HGDH, DPYD, FAM78B, BTN3A3, SLC17A8, CCDC122, DHRS3, HACD1, ROR2, CNRIP1, ADAM28, WNT5B, ZDHHC22, GOLGA8N, SEL1L3, DAAM2, SOX13, STARD8, PLS3, KCNK13, CDH19, TDRD12, TFR2, SIGIRR, SHISA2, MMP14, FABP7, NPFFR2, SNX7, CDH10, CEP192, COL6A3, PTGR3, RXRG, FGFR3, KIF12, PGGHG, MPPED2, TGFA, SYT9, MMP3, PCDHGB6, CDKN2B, LHX6, CEBPD, MYH14, HOPX, TRPC5, MGST1, NAV1, MT3, CAPN6, NEUROG1, SORCS3, NOMO3, WDTC1, LCNL1, THRB, TFAP2C, ACOT2, MADCAM1, H4C11, CASP6, LRIT2, RBM20, FOXP2, SPP1, CLSTN2, FBXO32, HEY2, CACNG5, MOXD1, HAS1, ISM1, HS3ST3B1, PDLIM1, TMPRSS13, PPP4R4, PID1, HSPA6, EHD2, TBC1D16, CFI, SPOCK1, RAB26, CAT, CDH7, PPP1R1B, ZIC5, TMEM163, SP140L, SOX15, PDZRN3, ROBO2, FAM180B, DPPA4, CAVIN1, LMO7, SEMA4D, NTRK2, ITGA1, FAM50B, TES, RNF175, TAC1, NELL1, RPL39L, CDKN2A, HSF4, EML6, CDH1, MYO5B, GLI3, TSPO, KIAA1217, LMO1, ZIC4, ARL4C, CDHR1, NPRL2, OLIG2, BMPR1B, TSPAN2, GALNT14, EDNRB, GABRE, PRPH, ETS1, REM1, RYR1, C5AR1, SYT10, GSTM4, NR2F1, NXPH4, ZBTB32, ONECUT2, PAX3, MT2A, CPT1A, MLANA, KCNQ3, CTNNB1, CDK18, POTEF, COL2A1, ZBTB16, PARP12, ADCY8, MYLK, ASCL1, ADAMTS18, SLC1A3, ROR1, SPA17, RAI14, TCF7L1, BMP3, CYP26A1, BIN1, PACSIN3, KIAA1755, SLC39A4, POU3F1, GRIN2A, DUSP9, GPR17, PREX2, CRYAB, ZNF483, ATOH8, EFEMP2, CNTNAP3B, CDH13, ITGB4, EFEMP1, MAF, SIPA1L1, GRIA3, HPGD, PDGFRA, INF2, ERAP2, GALR1, EPB41L4A, OTX2, MALRD1, CNGA3, NFIB, SORCS1, B3GNT2, HKDC1, AQP4, SEMA3B, CEMIP, CDH8, SST, CXCR4, UNC5C

Column: 13041_2019_507_MOESM2_ESM.xlsx-Upregulated_PPI-node1_gene
Genes (79): TAC1, TACR1, PCSK1, PRICKLE1, ARHGAP20, CAT, NEUROG1, CNTNAP3, SPOCK1, FABP7, HPGD, TG, CYP26A1, GNG11, ITGB5, BMPR1B, IKZF1, NPR3, EFNB2, GREB1, CDH6, ZIC5, MMP3, CAMK4, HS3ST3B1, FBN2, NR5A2, MYH14, ADCY8, PRKCB, PSMD5, TBR1, HEY2, MMP1, FGF18, NPFFR2, RORB, LHX2, LHX9, FZD8, NHLH1, WNT5B, LIN28A, SALL1, TCF7L1, PPP1R1B, AMBN, PAX3, CHRM2, TNFSF10, CRH, UTS2, RDH10, COL2A1, PCSK2, DNAH11, GALNT14, SOX3, CDH19, COL6A3, CDH10, PBX3, EPHA6, CABP7, EFNA5, PRRX1, GNRH1, GPR17, CNTN2, LACC1, PAX6, ITGA1, PDLIM1, HKDC1, ZIC2, KCNJ3, GALR1, SLC1A3, TGFA

Column: 13041_2019_507_MOESM2_ESM.xlsx-Upregulated_PPI-node2_gene
Genes (77): KCNJ3, CRH, NR5A2, ADCY8, EBF2, TGFB2, ZIC4, GPR17, BMPR1B, ITGB5, ROR2, NFIA, CDH13, MMP1, CCDC122, RDH10, MYH14, GALR1, SOX3, GRIN2A, GYG2, CAMK4, PRKCB, CDH6, BCL2L11, SPP1, ETS1, CCDC40, CHRM2, ZIC2, TFAP2B, CLSTN2, GNRH1, LHX9, PLCB1, LHX2, TACR1, GPC6, HACD1, DCDC1, SLCO2A1, ARHGEF3, FBXO32, RAI14, VAV3, PBX3, CNTN2, PAX6, FZD8, COL2A1, WNT5B, ZFPM2, PRICKLE1, PAX3, CAT, TAC1, RGS7, CDH23, DUSP5, ERAP2, FABP7, ATP10A, NFIB, HOPX, LRIT2, NPFFR2, CDK18, TBR1, B3GNT2, MMP3, NEUROG1, DSCAM, GLP1R, EPHA6, COL6A3, MATN2, HEY2

Column: 13041_2019_507_MOESM2_ESM.xlsx-Upregulated_PPI-node1_name
Genes (99): IKZF1, BNIP3, KCNJ3, GRIA4, HPGD, TACR1, RORB, MYH14, ADCY8, RDH10, EPHA6, FGF18, LHX2, PCSK2, ZIC2, RASGEF1B, MPPED2, MMP3, EFNB2, PCSK1, DNAH11, ITGB5, LACC1, CYP26A1, CRH, SPOCK1, SALL1, PSMD5, CAT, GALNT14, ITGA1, HKDC1, BMPR1B, CACNG5, LHX9, NPR3, PPP1R1B, UTS2, HS6ST3, PBX3, CDH6, PRICKLE1, WNT5B, OTX2, FAT3, ARHGAP20, MMP1, AMBN, GNG11, GPR17, PRRX1, NEUROG1, PDLIM1, C16orf89, MYO16, ZIC5, CNTN2, CDH19, SOX3, CDH10, TBR1, CNTNAP3, CAMK4, FZD8, LRRN1, HS3ST3B1, CABP7, SLC1A3, FBN2, COL2A1, ZIC3, TNFSF10, HEY2, CHRM2, EFNA5, NHLH1, NPFFR2, PAX3, CDH7, MKRN3, GNRH1, TAC1, GALR1, CTNNB1, FABP7, POTEF, PRKCB, SEC63, FOXP2, LIN28A, COL6A3, TCF7L1, NR5A2, GREB1, PAX6, MYO5B, TGFA, TFAP2C, TG

Column: 13041_2019_507_MOESM2_ESM.xlsx-Upregulated_PPI-node2_name
Genes (101): NFIB, TAC1, TACR1, ETV1, PDE1C, TSHZ1, GPR17, PBX3, PGM5, PAX3, LRRN1, HEY2, EPB41L3, KCNJ3, BCL2L11, RDH10, ETS1, CDH13, CHRM2, SPP1, ID4, PRICKLE1, ZFPM2, CAT, RGS7, GLP1R, PAX6, ITGB5, CCDC40, CLSTN2, MMP3, BMPR1B, TBR1, ATP10A, DSCAM, COL6A3, LHX9, KCNQ3, TGFB2, CDH23, CNTN2, NEUROG1, CDH6, EPHA6, CCDC122, FOXP2, CACNG5, HOPX, LMO7, GALR1, STK17A, EBF2, NR5A2, GPC6, RAI14, CDH7, VAV3, FBXO32, ADCY8, COL2A1, ROR2, NFIA, OTX2, LRIT2, MYO5B, ZIC4, GRIN2A, GRIA4, HACD1, WNT5B, GLI3, POTEF, TFAP2B, THSD7A, MYH14, NPFFR2, ARHGEF3, SEC63, SLCO2A1, SOX5, HS6ST3, CAMK4, FZD8, MMP1, ROBO2, FABP7, GYG2, PRKCB, GNRH1, ERAP2, MATN2, LHX2, CTNNB1, CRH, B3GNT2, DCDC1, ZIC2, CDK18, PLCB1, DUSP5, SOX3

Column: 13041_2019_507_MOESM1_ESM.xlsx-SNPs_merged_1000g_deleterious-GeneName
Caption: savant and an unrelated healthy control; the cells were then cultured for expansion (Fig. **1**)  Additional file 1: Table S1. Exome sequencing of family members and control _ CNVs and SNPs. Related to Fig. 1
Genes (1503): MAPK15, ABCD4, ZNF646, GATA3, MYO15B, PDCD11, KLF11, DDAH1, C16orf96, PDK1, AOX1, SDF2, CPLANE1, LIG3, DLG4, ALDH1A1, EFCAB6, CHD5, FSCN2, ABR, PNN, ZNF579, TMC2, DCUN1D4, AKAP10, ATP2A2, WWC2, PJVK, CCHCR1, KLF7, ODAD2, PTPRO, SLC4A7, PCDHGB1, CDK13, RNF167, MAN2A2, JAZF1, BTBD6, EFR3A, CLIC6, PHF7, DSCAML1, LIMK1, NBR1, TEKT5, ATP2A1, STX1B, RP1L1, NIN, CHP2, TMEM247, SPATA31H1, NASP, OTOF, MRPS2, CACNA1E, EDNRA, ATP9A, CWC25, HDAC4, PAX4, TMPRSS15, IRX3, WIPF2, ADORA2B, KIRREL2, OR1B1, BOC, BEAN1, ATP8A2, DSPP, PKHD1, TENM1, ANKRD44, CLCA2, EPC1, SKIC3, CIMIP7, SERPINA10, SLC5A7, RAPGEF3, ARPP19, HS2ST1, SHROOM3, ADIPOR1, LASP1, TRMU, ZRANB3, JAM2, ARMH3, CROCC, NRIP3, PIGG, TDRD6, BDP1, ZBBX, CBX6, ZSWIM8, SGTB, CHST8, KAT6A, NANP, ANKMY2, ELMO1, LCTL, RPUSD3, ARID1B, CCND1, PRKG2, TMPRSS11E, MRTFA, CACNA1C, BAG2, SYF2, DKK2, OPRK1, ARHGAP23, AMER2, KDM3A, CCDC88C, VXN, RCSD1, PACRGL, WNT9A, OR56A5, NPAS3, FCF1, UNC13C, EPHA1, TNS2, ROCK1, SRRT, ZC3H3, IRAK2, ENKUR, TDRD1, TXNDC2, MAB21L2, ANGPT2, DPF1, UBE2A, TSC1, NFATC2, RASSF5, ZNF395, LRIG1, MTX3, SIGLEC1, POLG, NFIB, RAB2A, CIMAP2, PSENEN, TMEM41A, CCDC93, HDAC10, RAI1, PHRF1, PNKP, TOE1, HAUS2, ZNF471, GDF6, CARNMT1, PLCB2, ACOT4, DSC3, SUSD6, PWP2, PDLIM2, ZBTB8B, OR52B2, GUCY2C, FOXP2, KCNK16, CDCA4, ADAM11, MSLN, EEIG2, KRT13, PABPC4, PHF20L1, INAVA, C2orf69, PLOD1, PIWIL3, RUNX1, KCNC4, DIPK2A, KRTAP10-2, ZNF862, MAML1, SLITRK1, CALHM4, EN1, GRHL1, PRKG1, BBOF1, RIMS2, PTPRF, ITLN2, ZNF469, RIMS3, RASGEF1C, FRMD7, HLA-DQB1, LILRB1, GALNT7, TTYH1, ZNF415, PCMTD1, ZFAND4, OTULIN, PON3, ADO, MYO18B, STARD13, ITPRID2, NIBAN3, TMEM229A, PCDH19, DDC, PC, PIK3C2A, EBF1, CACHD1, ZNF528, BOLA3, PI16, STK10, COL6A2, BICRAL, SOX11, ATP8A1, KALRN, OR5D16, PRIM2, ZBTB39, RHOBTB2, STARD9, IFFO2, COL4A3, ZDHHC21, SKOR2, PPP2R2A, RNF215, ANKS6, COL11A1, OTULINL, PSD4, MICALL1, ABCA10, MDM4, BDKRB1, NLRP8, GGA3, SLC7A7, FAM186A, ITPR3, ITGA8, PRRC2A, HLA-DQB2, CHMP2B, FGFR1OP2, STX1A, STARD3, OR4Q3, TSC2, GAREM1, SLC2A13, SLAIN2, TTN, B4GALT6, KDM5B, CRYAB, ARHGEF28, HSF1, STOML2, PTPRJ, CCDC69, KATNB1, FZD8, YOD1, NFIA, LANCL3, GPRIN2, KIAA1549L, CXXC4, TAGLN2, WDR87, RTKN2, MRS2, DYNLT5, ZNF559, PGBD1, ST8SIA1, RRAGB, PTPRB, FRS3, FNDC3A, FREM2, PLEC, SMIM15, TAL1, MZF1, ATF2, DCTN4, ZNF398, NDST1, SEC63, ZNF467, NCF2, SPTBN5, SMO, MTERF1, RHBG, LAMC1, FEM1B, LPCAT4, CFTR, EGR4, FAIM2, MAZ, TAAR6, CEP15, OR6Q1, ZNF766, PLCL2, IGF2, CCAR2, SH3D19, RASAL2, ZNF285, KRT27, AKNAD1, MPRIP, ZNF141, CHST12, MAP4K4, MUC6, ARMC8, FANK1, DST, SYNE2, PPARGC1B, EFCAB5, MAP3K4, MFHAS1, NLRP3, PHLDA1, PARP12, TRIP11, CPA3, MAD1L1, PAPSS2, ANXA1, DUSP22, AP4B1, ACOT7, CEND1, YWHAG, MRM3, FAM241B, SIM1, FBXO41, ARL13B, TJP3, RAPGEF2, NRG2, LPGAT1, C14orf93, ADGRV1, EML5, STOX2, GALNT5, ASTE1, HPR, MYO3A, MYO3B, UFSP1, CREBZF, CFAP221, TUB, TFPI2, MCEMP1, JRK, PRRC2B, ZHX3, ADRA2A, SLC4A8, HSPG2, UBXN11, SNAPIN, ALS2, LHX3, PPM1A, ARHGAP29, PRR36, MAP4K2, FARP1, OR4A5, SAMD9L, DNAH8, FCGBP, PPP2CA, AMPH, ADORA3, USH2A, PTMA, AAAS, CIB4, TRMT9B, MYOCD, LMBRD2, PLCH2, MED13L, NFRKB, CAMKK1, MAP3K9, USP16, ERCC1, PHLPP1, HNRNPF, APBA3, KCTD12, ZNF226, LYPD3, HYCC1, AK2, NYNRIN, LFNG, METRN, PTPRQ, SCAF11, SHH, SRMS, ZCWPW2, PLPPR4, LYPD6B, CREM, SIDT1, SHANK2, PABPC1L2A, LRRIQ1, AXIN1, GAP43, RIMS1, RREB1, PCDH9, ITGB4, ADAMTS17, DOCK8, ADD3, CCDC117, GSTZ1, SRRM3, ERC1, JOSD2, NUMA1, TMEM168, ITPKA, SCN4A, KRABD1, CAVIN2, PPM1J, BRAF, P2RY14, MRPL39, GRIP2, VPS53, ATP10A, PTPDC1, APBA1, TOMM22, HHLA1, CD52, PHOSPHO1, POLR3F, C10orf88, FECH, RNF213, ERAL1, ADCY9, MBTPS1, ADAMTS12, CCPG1, SUSD1, FSIP2, LRRC23, CLASP2, TNPO1, UNC13D, FAM131B, NOL4L, LBH, PLEKHF2, C1QTNF2, DNAH11, PABPC1, CLIP1, TJP2, PODXL, SPART, FANCM, ZNF512B, MORC3, GOPC, DENND1A, OGFR, UQCC1, PABPC3, ASTN1, RHD, SLC35B4, GJA5, NANS, FOXN2, ASTN2, DNM3, PCDHA4, PRSS35, RASSF7, FGFRL1, NCAPG2, GRIA1, RAB3IP, HNRNPDL, RAX2, FGF18, ANKMY1, WDR53, CGNL1, ADGB, XPO4, MND1, DRC11, CUL7, TES, PRSS41, TTC16, GJB7, SH3TC1, ICAM1, CWF19L1, USP22, SLC25A43, SLC22A24, RBBP6, EYS, WASHC5, DIP2B, PIP4P1, OR5K4, HTR3E, SATB2, ANKUB1, CLCA1, CNGB1, ALDH1L2, NXPE1, OAS3, BTG2, CRAT, CSTPP1, LEF1, LRP12, RNF34, ABTB2, ZNF185, ACTMAP, NAA50, DNAH1, DOCK2, XPO6, SIGLEC10, PLA2G4D, CEP85L, VSIG10, RPUSD1, FSTL4, CNGA1, CTC1, THSD7B, KRT6A, FAM110D, ATF6B, VPS35L, ARID2, CDH19, C1QBP, SRGAP3, NUP188, CPNE3, MTG1, ABI2, CAPN9, LTBP1, UGP2, VAMP8, RBM4B, TMEM198, RNF10, MUC20, SLC68A1, TTC12, VGF, HLA-DOA, CC2D2A, USP40, ZNF205, CREB3L2, ZNF638, CLDN11, WDR4, VCAN, F3, MAML3, GPR141, SRP9, DTHD1, SLF2, PPIC, ANGEL1, LEO1, EXOC3L4, MME, HTT, ABCA4, RPL23, METTL8, GRIK1, ZMIZ1, PLD4, POU2F3, HIC2, PCM1, JPT1, CHCHD1, PPP4C, SHC3, RAB4B, PLEK2, COX7A2L, ACOD1, FAM169A, ST6GALNAC5, KIAA0586, SEMA7A, CD300LG, SPOCK3, CDC7, SYNC, C1orf167, PLCG1, FLYWCH1, LYPD6, DNAJC6, ITGB1, DAOA, DHRS3, ABCG5, CACNA1H, ADAMTS13, SORD, WIPF3, ABHD6, KIF21B, ADAMTS2, PCDHAC1, LVRN, PLEK, CNOT10, PADI2, PPP1R3E, KCNMA1, RANBP6, TFAP2A, TXNDC5, GNG8, BRWD1, SMURF2, GET4, MAPT, CCDC181, TAS2R39, TLE5, LGI3, FAM180A, SPATA20, UBLCP1, TOMM40L, CARS1, MYOZ2, TIMD4, PLEKHA2, SKIC2, PADI3, LMO3, ART5, RC3H2, RALA, CTDSPL, PIAS3, BCR, CIZ1, OR51I2, ACSS3, SHPK, MAF, YES1, ZNF521, PDCD6IP, VPS26C, SYN2, ACSM5, INTS10, HELB, TPP2, TSPAN33, CARTPT, DGKG, CES1, MLNR, ELAVL4, MLLT3, CSF3R, SHISAL1, ZBTB44, ROBO4, JPH3, ZNF148, MYRIP, SLC6A6, TTLL2, HAUS6, CEP131, PARP11, PDE6B, CEP350, MADCAM1, CCDC150, ITGA1, COL24A1, MED12L, PMPCB, GPR162, FLRT1, OTUD7B, DNAH3, GDPD5, EPB41L1, ALDH1L1, RNF103, ANKFY1, PERM1, QRICH1, ARHGAP11A, ULK4, SLC2A2, ASB16, CACNA2D1, MED26, RBMS1, CACNA1B, TTC33, NOTCH3, ARHGAP31, FAM120C, ZGPAT, SEC23IP, FGFR2, ERVFRD-1, GALNT1, HEPACAM, USP44, FAM20C, EXTL2, ADAM8, SH3PXD2A, NOSTRIN, EVI5, OSBPL10, DZANK1, POM121L12, CCDC78, TRIM27, BHLHE22, STT3A, NFKBIB, MPP2, CCDC179, HCAR2, JADE1, CISD1, HARBI1, ANK2, DERL2, CYP2U1, CEP170, FAT1, CLDND1, ANK1, NCOR1, MYO9A, LIMCH1, GABRG2, CABIN1, SEC31A, ATP2B4, C17orf107, ZBTB43, ADAMTS15, CEP135, PRRG4, CA9, DHX30, NDUFAF3, TBX3, TNFRSF21, UFL1, ALG12, RBMXL3, OPTC, MUC15, TNIP2, C12orf42, PLRG1, OBSL1, LRIG3, KCP, HYDIN, WDR47, PARVA, METTL6, LTN1, CNTLN, EP400, CEP112, DQX1, E2F8, CFB, GPRIN1, ADCYAP1, UHRF1, ADAMTS20, SLC2A6, MUC16, MMP24, PHLPP2, STRBP, NSD2, MFAP3, EAF2, STK4, AKNA, FDFT1, GATAD2B, FMN2, ZC3H15, SLC4A9, MYPN, AKAP3, PCDHB4, BBS9, TMEM266, AKR1B15, GPC1, GOT2, SCN2A, LDB3, AGMO, TMEM165, DAG1, KDM6B, KCNQ3, MEP1B, CCNI2, SENP5, DUSP23, EHBP1L1, TBX20, OTX2, AFF3, ACACA, DCHS2, UBAC2, LRRN3, ZBTB20, SLCO2A1, TICRR, PGM2L1, KDM6A, VARS1, CFAP95, REV1, MYBBP1A, AHI1, AP5S1, ASIC4, SRSF5, OPA1, C2CD4B, FMNL2, ARHGAP24, FANCI, CABP5, ANAPC10, GPRIN3, TRANK1, OR52D1, PRKAA2, TMEM101, ZNF564, CNTN5, MIP, SIGMAR1, RRBP1, MYBPC2, NLRP14, CHMP2A, MED14, MUC2, GLYCTK, MAGEL2, ARHGAP33, PROX1, RYR1, YIPF3, CHD8, OR52A5, DUSP4, STK11, ABLIM1, WDR90, PLAG1, TEPSIN, CHTF18, NUDCD3, BCL2, ZNF382, CITED4, OMG, TTC28, TEP1, PPARD, AZU1, BCL2L11, MUC5B, SHC1, KPNA6, APOBEC3F, CYP7A1, SLC10A1, P4HA1, ATP11A, INTU, RAP2B, MAPKAP1, DOCK5, PREPL, BMAL1, COL27A1, ZNF451, GRIN3A, ING5, CD200R1L, NRG3, B3GNT6, PDE4DIP, PSPH, HELLS, MTMR6, SPINT4, SUB1, MYO15A, FAM151A, GGH, LYZL4, PARM1, OR9G4, NUDT21, CD163, SIGLEC6, RPS27L, LAMA5, DYRK1A, TRAF3IP3, PRUNE2, EPN2, CFAP52, BLOC1S6, RASA1, AKAP1, SFT2D2, APOBEC1, NCK1, FBXL14, GC, FNDC3B, CCDC188, CDH9, EXOC3L1, NIBAN1, SAMD11, TCF19, MECP2, TNFRSF11B, THBS2, ANKRD34B, IRX1, CLEC16A, ZWILCH, DCAF8, KMT2B, MARS2, LTBP3, DNAH14, KBTBD12, LRP2, IRF5, DNAAF11, GDF5, MMS19, TM9SF2, XPNPEP2, MBD5, EAF1, RBP3, LAD1, SORBS3, C1orf210, PTPN13, ATP1A3, FKBP1B, WDR89, FAM163B, KAZN, GPR50, MEF2C, RAPH1, WDR62, PPM1G, PRTG, ERBIN, ITGA10, ZZEF1, LNPK, SNX3, PDGFB, GALNTL6, LRRC45, EPS8L2, TNS3, FAM185A, ZNF142, ZNF419, EYA1, MTNR1B, ARHGAP22, ZGRF1, SERINC4, MYH15, RAPGEFL1, JCAD, ANKLE2, LTK, UNC79, TFB2M, BIRC6, GPR135, MAPK14, ELF1, HK1, FOXP3, NRXN3, POU6F2, SCIN, RIC1, MPDZ, PNPLA2, MIOX, ZNF844, TMEM59L, TBC1D25, ELFN2, OBSCN, CCDC61, TNFRSF13B, TMEM52B, SUPT6H, SP6, PLCE1, DBF4, UHMK1, LUZP1, CNTRL, OR2V2, WNK1, SRA1, SUPT20H, IPO4, TP53BP2, OR5AP2, RCAN3, ZNF101, CNOT9, TSHZ2, WWOX, GAPVD1, USP26, SLC2A1, UROC1, FAT4, ZNF512, ZNF792, SPSB4, TBC1D8B, DNAAF1, TRAF1, TRIM45, GOLPH3L, IQGAP2, GASK1A, IPO5, SLC41A1, EEF1A2, ARHGEF11, ZFHX4, PLEKHA4, KRT2, PKHD1L1, COL14A1, MXD1, SPPL2B, TENM3, DHX33, ZFP36L2, USP34, FTO, DPH7, BAZ1A, MRPS27, EPHB4, SLC38A2, FITM2, JAG2, KANSL1, BTBD7, MUSK, NRP1, SLAIN1, GPR143, RUBCN, CFAP61, RBM28, ANKRD37, FILIP1, SLFN5, PLCG2, CHCHD6, COBL, ADAM2, EIF2S2, SDK1, PKN3, CDH15, LHX1, ATP6V1E2, PRKAR2B, NIP7, GLIS2, ZEB1, FCN2, RABEP1, MEGF8, GNAI3, CABP4, ZNF630, RANBP1, CHRDL2, SSR3, AHNAK2, RNF149, PROK2, C2orf68, WDR72, HTR3B, PTCHD1, CPT2, MVB12A, INPP5J, SCN10A, PAK2, GLYR1, KRTAP21-2, ZNF609, GRAMD1A, LIMK2, SUZ12, USP47, HELZ2, SLC2A11, FOXN1, THOP1, SSH1, NINL, PHLDB1, PTGES2, ARID4A, LIPE, COL13A1, SPMIP5, HGD, DDX53, MYH4, MYO5B, C1QL1, MYH6, NRXN1, PSAP, IBTK, SETD1A, SEC22B, OR2H1, CHST14, USP13, SHROOM2, PRODH2, NGLY1, DENND2B, TMEM151A, HSD17B13, SLC39A5, SLC22A25, NUDT16L1, CRACR2B, MAT1A, CTTNBP2NL, SIPA1, ABCA2, ARHGAP20, ACE2, STK24, TBC1D32, UBE2Q2, COPS7B, TUBGCP6, USP25, FIBCD1, KYAT3, MORC1, IGF2BP1, VPS13B, ATXN1, KMT2C, UNC13A, LAMB2, SLC15A3, POLR3D, STAT6, FOXF1, WHRN, CCDC157, NPY, ECE1, SALL4, SLC1A3, TGFBR3, ABCB5, CUX1, CAND2, SALL1, SCN5A, TLE6, DDX20, SLC37A2, MYH7B, TLR4, C1orf198, ELOVL5, STAB1, TBC1D17, TAAR5, PLXNA3, PARP4, RAB5A, DNAH6, SCRT2, ZNF337, HOOK2, RALGAPA2, CDK11B, PLCB4, IVL, CDH1, INSRR, CLTCL1, PKD1, MAP7D1, KCNG2, GAN, EXPH5, CDAN1, DLG2, ENPP5, SYCP2, CDHR5, EXD2, ZFHX3, YWHAH, PLEKHM2, UBE2B, PELI2, SMC5, DNM2, VCL, KLF13, SERHL2, ZMYND15, HNRNPU, EFCC1, SAP25, MRPL23, RGS4, RFX6, SPRED2, TUBE1, NOG, ARMH4, TMC3, MDGA2, SH3KBP1, NEDD4, CFAP43, CDK3, CCNG1, ABCA12, OR13G1, VPS39, GPCPD1, OR10AD1, ESRRB, HIPK2, CNMD, HLA-DRB1, MMP19, GATA6, ANKZF1, CUZD1, KLHL30, HHAT, RLBP1, PANK2, KCNK13, BRD2, PRDM10, PCDHB2, HROB, BPIFA3, FLG, RAB1A, FAM135B, PRSS38, AFM, DIDO1, PIGV, CREBBP, TOR3A, IMP4, ABCA13, BPIFB1, DUOXA1, IL6ST, B4GALNT2, MROH2B, C2orf78, GRID2IP, CACNA2D3, ZXDC, ELAPOR2, SYNPO, NR5A2, MTERF4, SV2B, ID1, STX12, TSLIG3B, LHX8, CASD1, LRRC74B, SCN4B, GSN, RABGAP1L, SLC18A1, GPHN, JADE2, AEBP1, ATPAF2, NOTCH2, CEP85, EHD4, AMBN, HACL1, DNAAF5, PPP1R14A, DPYSL3, INSYN2A, FBXO15, USP49, GRIK4, MYLK, LMAN1, TNKS, PCNX4, TMTC2, CACNB1, IQCF6, CANX, EVPL, PPP2R5A, TRPM7, OSBPL11, LRRK1, PPRC1, NAP1L4, IL1RAPL2, OR5I1, ATG2A, COL6A3, FAT3, VAPB, BIN3, TTL, C8orf58, FAM180B, ATOX1, MRTFB, STAM2, VMAC, METTL25B, ZNF284, ANK3, NKX2-4, ARVCF, EGFLAM, HEATR5A, CACNG1, SYNPO2L, VPS16, FAH, ACMSD, SMAP2, EPHA2, DEPTOR, FLRT2, SLC19A3, TPCN2, ZNF544, ARFGEF3, RNF225, KCNK5, SPOCD1, GAA, SLC75A1, SLC44A3, GOLGA4, DNAH12, SVIL, EFNA5, PIEZO1, DHX16, COL6A1, CCDC125, ANKS1A, ENTREP3, RAD9A, NPAT, RORC, MUC5AC, S1PR5, NHSL3, SF3A2, KANK1, TMEM260, PRDM1, WASF2, ABCC2, ERBB3, HLA-A, PRKD2, RARS1, HMBS, CYP26B1, TREH, OR5B2, CCT5, NCF4, TBCK, MAMDC4, DHX35, OCA2, SLC39A8
